Paper: PMC10643144
Source: Rummagene, which extracts columns of genes from supplementary tables. Genes are given as human symbols even where the study used another organism, and not in the table's order.

Column: fendo-14-1271724.nxml--Primer
Caption: we used PPI analysis to identify top 20 hub genes inside these DEGs ( **Table 3**)  Top 20 hub genes with higher connection with othersPLK1ODF2CFAP43PLCZ1HYDINROPN1LAKAP4CABYRIZUMO1AKAP3SPAG6CRISP2DNAI1PDE4ACAPZA3PRKACGRSPH1BIRC5MORN3FOS
Genes (8): ACTB AKAP3 AKAP4 CAPZA3 IZUMO1 PLCZ1 ROPN1L SPAG6

Column: fendo-14-1271724.nxml--Gene_name
Genes (20): AKAP3 AKAP4 BIRC5 CABYR CAPZA3 CFAP43 CRISP2 DNAI1 FOS HYDIN IZUMO1 MORN3 ODF2 PDE4A PLCZ1 PLK1 PRKACG ROPN1L RSPH1 SPAG6
